Paper: PMC6212577
Source: Rummagene, which extracts columns of genes from supplementary tables. Genes are given as human symbols even where the study used another organism, and not in the table's order.

Column: Table_2.DOCX-0-Unnamed_0; Table_1.DOCX-0-Unnamed_0; fonc-08-00487.nxml--Unnamed_0
Caption: between the NRAS MT and WT (p = 0.021) in rectal cancers (Tables S1, **S2**)  Immunohistochemistry characteristics according to KRAS/NRAS/BRAF gene mutation status in rectal cancer  Click here for additional data file
Genes (8): MSH6, MLH1, EGFR, TP53, CDX2, CD34, PMS2, MSH2
